Paper: PMC5683380
Gene lists read by software from the paper's tables and supplementary files (Rummagene). Names were converted to human gene symbols, whatever the organism studied; row order is not kept.

Column: 12864_2017_4279_MOESM4_ESM.xls-Sheet1-Associated_Gene_Name
Caption: by the REFdb but not the SSdbs searches can be found in Additional file **4**  Listing the peptides identified by the REFdb but not the SSdb searches. (XLS 541 kb)
Genes (176): HAAO, H1-3, ANP32B, IQCH, CA1, OPA3, AKR7L, HNRNPA0, RAB39A, H3C15, ACTN4, OTUB2, ACACB, COL6A6, KRT32, CYP4F11, KRT9, ASPDH, KRT77, KRT5, VAPB, PDE12, CAMP, ICMT, TMED7, SLC25A31, LDHAL6B, MYH14, RAB21, NOA1, GPR173, LBR, CLTC, H1-4, H2BC26, MYH11, DBT, PSMA6, CRYZ, COTL1, KRT76, BNIP5, GNAI3, KRT14, H6PD, TMED5, CPT1C, MTAP, SLC22A2, ALPK3, SRSF3, KCNK15, HPRT1, LMNB2, VCP, KRT24, PGAM5, GSTM5, SLC25A5, C8orf82, SLC25A6, H2AC20, APOD, BHMT, ELANE, HSP90B1, VCL, KRT34, SPTA1, CERS2, AKR1D1, RPL10L, SLC25A13, ALDH1L1, KRT1, KRT31, PNPO, IYD, SLC39A9, ELFN2, CCDC175, COLGALT2, FASN, PRSS3, KRT82, DHCR24, TUBB3, H2BC21, COL4A6, SFN, EHHADH, FAM186B, EEF1A2, STS, SNX12, PYGB, MEFV, SPTB, TMEM33, TRIM23, CYCS, FERMT3, FEZF2, RPS27, DPYSL5, PKLR, GBE1, HADHB, IDI1, UGT3A1, SELENOI, GPD1L, FMO5, DDX3Y, ENO1, YWHAZ, KRT79, APOB, SH3BGRL2, H2AC19, MRC1, AOX1, OTC, ALB, SRP68, H2AC25, KCTD12, ALDH1L2, PGRMC1, PON1, NFAM1, FTCD, MAOB, PTBP2, SLC35D1, ALDH3A2, AREG, CTSS, WNT9B, GPX5, STOM, XYLB, DSC2, H1-5, PLPBP, GYS1, SAMD9, PPIL1, RAB3B, SLC4A1, YIPF5, SLC25A18, SPATA31G1, RAB18, KRT10, GSTM4, EPB42, MACROH2A2, LRGUK, HSD3B1, TMPRSS13, HACD3, KPNA4, GLO1, KRT2, H2AC21, RBBP9, AKR1A1, LRRC59, UBE2NL, CX3CR1, GARIN4, FSCN1, PMM2, SCP2, ALDH1B1

Column: 12864_2017_4279_MOESM3_ESM.xls-Sheet1-Associated_Gene_Name
Caption: reference protein entries contained in both the SSdb and REFdb searches, a total of **3**  Listing the reference genome peptides identified exclusively by the sample-specific databases. (XLS 343 kb)
Genes (123): PEDS1-UBE2V1, COL14A1, POR, SRSF4, HADHA, UBA6, ENO3, CPT1A, GALK1, PSMA6, PTPN23, SPTAN1, COL6A3, TUBB2B, AIFM1, RPS9, HSD17B2, PON3, CYP8B1, FERMT3, ABCB8, EZR, AOC1, LAP3, ALDH3A1, LMNB1, C3, SCP2, BHMT, CHMP4A, ACAT1, H1-0, HM13, SLC27A5, MRE11, CYP4F11, RRBP1, REV1, FTCD, AACS, KYNU, ACACA, SLC25A15, UBA1, SLC25A11, TUBB4A, PECR, PYGM, ALDH7A1, ALB, PTBP3, MCTP2, CRYZ, CENPV, HSP90AB1, HPD, NUB1, MYH14, YWHAB, PLPBP, SLC22A1, ARF6, NUTF2, SNRNP70, GYS2, EEF2, SPTBN4, HSP90B1, D2HGDH, PPIB, PYGL, NUMA1, COPA, RPL35, PSMD6, FGA, VAPB, LRPPRC, AOX1, ALDH6A1, USP34, OTC, GDI2, DNAH6, CORO1B, SLC25A12, RAB39A, GYS1, PLEC, ALDH1A1, AKR1B1, ABCC2, COL6A2, YWHAH, TTF2, UGT2B15, MAOA, ALDH1L1, HAGH, UBE2NL, CTNNA1, EPHX1, PCCA, ACADSB, PHYHD1, HSPA8, TOMM70, DGAT1, FASN, GBE1, STAT3, ACTN2, UQCRFS1, HMGB1, RPL13A, TMCO1, LGSN, RPS21, UBE2V2, MYH9, CLPTM1, HSD17B4, HNRNPA1
